Paper: PMC3847167
Gene lists read by software from the paper's tables and supplementary files (Rummagene). Names were converted to human gene symbols, whatever the organism studied; row order is not kept.

Column: 1750-1172-8-87.nxml--Human_homologue
Caption: LINS (formerly known as WINS**1**)  The reported downstream target genes of lines in DrosophilaWNT1PARLOTPSMAD3EN1 and EN2-SHHJAG2EMX2NFKBIA
Genes (8): OTP, PARL, NFKBIA, JAG2, SHH, SMAD3, WNT1, EMX2
